Paper: PMC11044612
Gene lists read by software from the paper's tables and supplementary files (Rummagene). Names were converted to human gene symbols, whatever the organism studied; row order is not kept.

Column: 12967_2024_5183_MOESM1_ESM.docx-0-Gene_Name
Genes (54): ACTG1, ANPEP, ANXA1, ANXA2, ANXA3, CALD1, CDC42, CIB1, CLIC4, COL18A1, COL4A1, COL4A2, CTNNB1, DCN, EGLN1, EPHA2, EPN1, ERAP1, FLNA, FN1, GPX1, GTF2I, HK2, HMGB1, HSPB1, IL18, LGALS3, LOXL2, MAPK14, MMP9, MYDGF, MYH9, NAXE, NRP1, PARVA, PDCD6, PGK1, PKM, PLAU, PLCG1, PNPLA6, PRCP, PXN, RHOA, RNF213, RNH1, ROCK2, SERPINE1, STAT1, STAT3, THBS1, TJP1, TNFAIP2, YWHAZ
